Paper: PMC8727289
Gene lists read by software from the paper's tables and supplementary files (Rummagene). Names were converted to human gene symbols, whatever the organism studied; row order is not kept.

Column: 41375_2021_1316_MOESM3_ESM.xlsx-Tabelle1-Unnamed_3
Caption: had a low variation of DNAm levels in control samples (standard deviation [s.d.] < 0.0**5**)  Supplemental Table S5
Genes (27): GIMAP7 CLIP2 PRKACA WT1 ANKS1A PBX3 ARHGEF16 DRD4 RIPOR2 ICAM5 ARC FAM20C MYO1C NHSL3 MCF2L DENND3 ARHGAP23 CCDC88C PIEZO1 PLEKHA1 PIK3R1 ZIC4 LRRK1 VNN1 ESRP2 HLA-F ZNF862
